Source: Rummagene, which extracts columns of genes from supplementary tables. Genes are given as human symbols even where the study used another organism, and not in the table's order.

Genes (7): MUC2 LGR5 SPACA3 CHGA ACTB GAPDH FABP2
Column: 12917_2025_4773_MOESM1_ESM.docx-1-Gene

Paper: PMC12054211
